Paper: PMC10877131
Gene lists read by software from the paper's tables and supplementary files (Rummagene). Names were converted to human gene symbols, whatever the organism studied; row order is not kept.

Column: mmc4.pdf-42-Unnamed_0
Genes (5): GAPDH PTK2 SMAD2 THBS2 TLR4
